Paper: PMC2696810
Gene lists read by software from the paper's tables and supplementary files (Rummagene). Names were converted to human gene symbols, whatever the organism studied; row order is not kept.

Column: v1.xml-Table_2-Gene
Genes (8): SERPINB4, S100A8, CXCL13, IL6ST, ALOX5, DEFB1, FCGR1A, CXCL5

Column: v1.xml-Table_3-Gene
Genes (13): IL3, CXCL8, TNFSF11, TNFSF4, CD70, TNFSF9, TNFSF12, IL5, IL6, TNFSF8, IL4, IL13, IL12A
